Paper: PMC5595870
Gene lists read by software from the paper's tables and supplementary files (Rummagene). Names were converted to human gene symbols, whatever the organism studied; row order is not kept.

Column: 41467_2017_650_MOESM6_ESM.xlsx-Table_S5-Unnamed_5
Caption: described above, we validated a total of 96 non-silent mutations from 19 samples of **5**  Supplementary Data 5
Genes (34): CKAP5, OR51D1, OR5B17, ARPC1A, RSPRY1, ATM, AJUBA, CYP11B1, ZMYND11, CHD9, FGD4, GUCY1A2, DNAH7, RALGAPA2, FCGBP, FBXW7, PPFIA2, GIMAP6, TP53, DUSP10, CNTNAP1, CCDC142, KLHL26, ATG2B, EYS, EP300, PCDHA13, MCM4, MYB, TET2, DLK1, CTNNA2, DOP1A, GIPC3
